Paper: PMC8866333
Gene lists read by software from the paper's tables and supplementary files (Rummagene). Names were converted to human gene symbols, whatever the organism studied; row order is not kept.

Column: 13577_2022_675_MOESM2_ESM.xlsx-表达负相关-Tab_S1_The_genes_negatively_related_to_AURKB_mRNA_expression_were_analyzed_by_online_tool_UALCAN_http_ualcan_path_uab_edu_Cutoff_-0_30
Caption: Supplementary file2 (XLSX 22 KB)
Genes (617): ABAT, ABCA6, ABCD4, ABLIM3, ABRAXAS1, ACOT4, ADD1, ADGRL4, AFF1, AFF4, AGR3, AHNAK, AK8, ALAD, ALDH6A1, ANKHD1-EIF4EBP3, ANKMY1, ANKMY2, ANKRA2, ANKRD42, APBB2, APH1B, APPL2, AR, ARB2A, ARHGAP35, ARHGEF12, ARHGEF15, ARHGEF3, ARHGEF38, ARL15, ARL6IP5, ARSG, ATG14, ATG2B, ATOSA, ATP7A, ATP8B1, ATXN1, BBOF1, BBS1, BBS4, BBS5, BCDIN3D, BCL2, BHLHE40, BNIP3L, BORCS7, BTD, BTF3, C11orf52, C1orf21, C3orf18, C4A, C5AR2, C5orf15, C9orf152, CA12, CAB39L, CACNA1D, CALCOCO1, CAMLG, CAPN8, CARF, CASZ1, CBR4, CBX7, CCDC125, CCDC159, CCDC160, CCDC170, CCDC191, CCDC30, CCDC32, CCNDBP1, CCNG1, CCNG2, CCNH, CCPG1, CD302, CD34, CD46, CD93, CDC50B, CDH5, CELSR1, CERT1, CFAP184, CFAP43, CFAP44, CFAP69, CGRRF1, CHIC1, CHST15, CHURC1, CIPC, CIRBP, CISH, CLBA1, CLEC14A, CLK4, CLN5, CNRIP1, COL14A1, COMMD10, COQ4, COQ6, CPEB2, CPEB3, CPEB4, CRACDL, CREBL2, CREBRF, CRIM1, CROT, CRTAP, CRY2, CRYL1, CSNK1A1, CTBS, CTDSP1, CTSO, CX3CR1, CXCL12, CYB561D2, CYB5A, CYB5D2, CYB5R1, CYBRD1, DALRD3, DAZAP2, DCAF5, DCN, DCTD, DCTN4, DDO, DEGS2, DELE1, DENND2D, DGLUCY, DHRS12, DIPK2B, DIXDC1, DMXL1, DNAAF8, DNAAF9, DNAH7, DNAI4, DNAJC16, DNAL1, DNALI1, DOCK1, DORIP1, DRC3, DTWD2, DYNC2H1, DYNLRB2, ECM2, ECSCR, EDA2R, EFCAB14, EFCAB6, EHD2, EID1, EIF4B, EIF4E3, ELF1, ELMOD3, ELOVL5, EMCN, EPB41L4A, EPHX2, ERBB3, ERG, ESAM, ESR1, ETFBKMT, EVC, EZH1, F2R, F2RL2, FAAH, FAM114A2, FAM120AOS, FAM120B, FAM13B, FAM151B, FAM161B, FAM174A, FAM174B, FAM241A, FAM47E, FANK1, FBP1, FBXL17, FBXL3, FBXL5, FBXO36, FBXO38, FBXO4, FBXO8, FBXW4, FCHO2, FDXACB1, FEM1C, FNDC3A, FNIP1, FOXA1, FOXP1, FRMD6, FRY, FUCA1, FYCO1, FYRD1, GALC, GALNT10, GALNT7, GAS7, GATA3, GATAD1, GDE1, GHDC, GIN1, GLI3, GLIPR1L2, GLT8D1, GLT8D2, GLUD1, GLUL, GMPR2, GNG11, GNG12, GNPTG, GOLM2, GPD1L, GPR160, HBP1, HEMK1, HEXIM1, HHAT, HIGD1B, HMGCL, HNMT, HNRNPH2, HPGDS, HSD17B4, HSPA12B, HTR2B, HTRA1, ICA1, IFITM2, IFT46, IFT88, IGBP1, IGFBP4, IGIP, IL13RA1, IL20RA, INPP4B, IQCH, IQCK, IQGAP2, ISCU, ITGB5, ITGBL1, ITM2B, IVD, JADE2, JAM2, JCAD, JMJD7-PLA2G4B, JMJD8, KANK2, KBTBD3, KCNJ11, KIAA0040, KIAA0232, KIAA0319L, KIAA0825, KIF13B, KLF9, KLHDC1, KLHDC2, LAMA2, LAMB2, LAMP5, LAMTOR3, LCA5, LCA5L, LCMT2, LDB2, LETMD1, LHFPL6, LIMA1, LMF1, LOXL1, LPAR1, LPAR6, LRIG1, LRP10, LRP2BP, LRRC17, LRRC32, LRRC70, LRRFIP1, LRRN4CL, LRTOMT, LTBP2, LYRM9, LZTFL1, MAML3, MAN2B2, MAP3K1, MAP3K12, MAPT, MARF1, MED7, MEF2D, MEGF9, MFAP3, MFAP4, MGST2, MIDN, MINDY1, MLPH, MMRN2, MOAP1, MORN1, MPP7, MREG, MRNIP, MTARC2, MTHFR, MTMR10, MUC1, MVP, MXD4, MYCT1, MYO5C, MYOF, NAPA, NBR1, NDFIP1, NDST1, NDUFAF1, NEK10, NEK11, NEK9, NFIA, NHLRC3, NINJ1, NISCH, NME5, NOSTRIN, NPDC1, NRIP2, NSA2, NTN4, NUDT12, NUDT16, NUDT18, NUMA1, OLFML1, OMD, ORAI3, OSCP1, P4HTM, PAFAH2, PARP3, PCBD2, PCDH1, PDE1A, PDGFD, PDGFRB, PEAR1, PER2, PEX12, PEX7, PFDN5, PGGT1B, PGPEP1, PHOSPHO2, PHYHD1, PIERCE1, PIGH, PIGV, PIH1D2, PIK3IP1, PINK1, PJA2, PLA2G12A, PLA2R1, PLPP1, PLSCR4, PNPLA2, PNPLA4, PODN, POLI, POLK, PPM1M, PRDM2, PRICKLE2, PRKAB1, PRRG2, PSD4, PTCD2, PTEN, PTGR2, PTPRB, RAB11FIP5, RAB17, RAB27B, RAB5B, RAI2, RALGPS2, RAPGEF3, RASGRF2, RBKS, RBM43, RBM47, RBM5, REEP5, REEP6, RERE, RETSAT, RHOB, RHOBTB2, RILPL2, RMDN2, RMDN3, RNASE4, RNASEL, RNF103, RORC, RPS27L, RUNDC1, RUNX1, SAMD15, SCAMP1, SCAMP4, SCN4B, SCNN1A, SEC22C, SEMA3C, SEMA3G, SEPSECS, SERINC1, SERP2, SESN1, SETBP1, SFRP2, SGCD, SH3BGRL, SH3BP4, SH3D19, SIAE, SIDT1, SIDT2, SKP1, SLC22A5, SLC24A1, SLC27A1, SLC39A9, SLC44A4, SLC46A3, SLC48A1, SLC7A8, SLC9A1, SLIT3, SMIM14, SMIM3, SMPD1, SNAP23, SNED1, SNX1, SNX33, SNX9, SORCS2, SORL1, SPARCL1, SPATA18, SPATA6, SPATA6L, SPATA7, SPDEF, SPEF2, SPG11, SPOPL, SPRED2, SPRYD3, SQOR, SREK1, SRP14, SRSF5, SSC5D, ST6GALNAC6, ST8SIA6, STAM2, STARD13, STARD8, STK16, STN1, STX18, SUCLG2, SUOX, SUSD3, SUSD6, SVEP1, SYNJ2BP, TADA2B, TAPT1, TBC1D17, TBC1D9, TCTN1, TEK, TENT2, TGFB3, THBD, THRB, THSD1, THSD4, TIGD6, TK2, TLE3, TMBIM4, TMBIM6, TMC4, TMC5, TMED10, TMED7, TMEM127, TMEM144, TMEM204, TMEM218, TMEM219, TMEM25, TMEM59, TMEM62, TMEM63C, TMEM87B, TMEM9B, TNFSF12, TNS1, TNS2, TOGARAM1, TOM1L2, TPCN1, TPT1, TRIM23, TRIM4, TRIM66, TRIM8, TRMO, TRPM4, TSC22D3, TSPAN15, TSPAN31, TSPYL1, TTC12, TTC28, TTC8, TUSC2, TXNDC15, TXNIP, UBL3, UBR1, UBXN10, UFSP2, UTRN, VIPR1, VPS11, VPS13D, VPS18, VPS39, VSTM4, VWA2, WBP1L, WDR19, WDR20, WDR93, WFS1, XBP1, XPA, XPC, YPEL5, ZBTB4, ZBTB42, ZBTB47, ZBTB7A, ZC3H6, ZCCHC24, ZCWPW2, ZEB1, ZER1, ZFP2, ZFYVE1, ZFYVE16, ZFYVE21, ZNF19, ZNF20, ZNF214, ZNF224, ZNF226, ZNF25, ZNF280D, ZNF385A, ZNF396, ZNF429, ZNF441, ZNF467, ZNF484, ZNF546, ZNF552, ZNF582, ZNF763, ZNF844, ZNF846

Column: 13577_2022_675_MOESM3_ESM.xlsx-Sheet_1-Tab_S2_Analysis_of_potential_interacting_proteins_of_AURKB
Caption: Supplementary file3 (XLSX 27 KB)
Genes (1047): AAAS, ABL1, ACTA1, ACTG1, ACTG2, ACTL6A, ACTL6B, ACTR10, ACTR3B, ACTR3C, AHCTF1, AKAP8, AKAP9, AKT1, AKT2, AKT3, ALK, ALYREF, AMN1, ANAPC1, ANAPC10, ANAPC11, ANAPC15, ANAPC16, ANAPC2, ANAPC4, ANAPC5, ANAPC7, ANK1, ANK2, ANK3, ANKAR, ANKDD1A, ANKDD1B, ANKEF1, ANKLE1, ANKRD30A, ANKRD44, ANKRD53, ANKRD60, ANKRD61, ANKRD65, APC, AR, ARHGAP12, ARHGAP15, ARHGAP27, ARHGAP9, ARHGEF11, ARL3, ASB7, ASF1B, ASH1L, ASPM, ATAD5, ATP5PB, ATR, AXIN2, B9D2, BABAM2, BCL3, BIN3, BIRC2, BIRC3, BIRC6, BIRC7, BLK, BLM, BMI1, BOP1, BORA, BRAF, BRCA1, BRCC3, BUB1, BUB3, BYSL, CAMK1, CAMK1D, CAMK2A, CAMK2B, CAMK2D, CAMK2G, CAMK4, CAMKK1, CAMKK2, CASK, CASP3, CASP7, CBX1, CBX2, CBX7, CBX8, CCNA1, CCNA2, CCNB1, CCNB2, CCNB3, CCND1, CCND2, CCND3, CCNE1, CCNE2, CCNF, CCNG1, CCNG2, CCNI, CCNI2, CCNJL, CCNO, CCNP, CCP110, CCR10, CD180, CDC14A, CDC16, CDC23, CDC25B, CDC25C, CDC26, CDC34, CDC42, CDC42BPA, CDC42BPB, CDC42BPG, CDC45, CDC6, CDC7, CDCA3, CDCA5, CDK1, CDK10, CDK11A, CDK11B, CDK12, CDK13, CDK14, CDK15, CDK16, CDK17, CDK18, CDK2, CDK20, CDK3, CDK4, CDK5, CDK6, CDK7, CDK9, CDKL4, CDKL5, CDKN1A, CDKN1B, CDKN1C, CDKN2B, CDKN2C, CDKN2D, CDKN3, CDT1, CDYL, CDYL2, CENPB, CENPC, CENPE, CENPF, CENPH, CENPI, CENPK, CENPL, CENPM, CENPN, CENPO, CENPP, CENPQ, CENPS, CENPT, CENPU, CEP55, CEP97, CETN1, CETN2, CETN3, CHAF1A, CHEK1, CHEK2, CHFR, CHMP4A, CHMP4B, CHTF18, CIB3, CKAP5, CKS1B, CKS2, CLASP1, CLASP2, CLIP1, CLIP4, CLK1, CLK2, CLK3, CLK4, CNBD2, COMMD3-BMI1, CPAP, CRB1, CRB2, CSK, CSN3, CSNK1A1, CSNK1A1L, CSNK1D, CSNK1E, CSNK1G1, CSNK1G2, CSNK1G3, CSNK2A1, CSNK2A2, CSNK2A3, CSPP1, CSTF1, CSTF2, CTCF, CTH, CTR9, CTTN, DAPK1, DAPK2, DAPK3, DCLK1, DCLK2, DCLK3, DHFR, DKC1, DLGAP5, DLL3, DMP1, DMPK, DNAAF1, DNAAF11, DNAJC6, DNAL1, DNMT1, DRC3, DSCC1, DSN1, DST, DUSP1, DUSP10, DUSP12, DUSP15, DUSP16, DUSP2, DUSP22, DUSP23, DUSP26, DUSP29, DUSP3, DUSP4, DUSP5, DUSP8, DUSP9, DYNC1H1, DYNC1I1, DYNC1I2, DYNC1LI1, DYNC1LI2, DYNLL1, DYNLL2, DYRK1A, DYRK1B, DYRK2, DYRK3, DYRK4, E2F1, E2F2, E2F3, E2F8, E4F1, EBNA1BP2, ECT2L, EEF1D, EGFR, EGR1, EHMT1, EHMT2, EMG1, EPHB2, EPHB4, EPM2A, ERCC6L, ERN2, ESCO1, ESCO2, ESPL1, EWSR1, EXOC7, EZH1, EZH2, FAH, FANCA, FANCG, FANCI, FBXL12, FBXL13, FBXL14, FBXL16, FBXL17, FBXL22, FBXL3, FBXL4, FBXL6, FBXL7, FBXO39, FBXO5, FEN1, FER, FKBP15, FKBP1A, FKBP4, FN1, FOXM1, FRK, FYN, FYRD1, G2E3, GAK, GAPDH, GAS2L3, GINS1, GLI3, GPSM1, GPSM2, GRK1, GRK4, GRK5, GRK6, GRK7, GSK3A, GSK3B, GTSE1, H2AC19, H2AX, H2BC10, H2BC11, H2BC12, H2BC12L, H2BC13, H2BC14, H2BC15, H2BC17, H2BC18, H2BC26, H2BC3, H2BC4, H2BC5, H2BC6, H2BC7, H2BC9, H2BW1, H2BW2, H3-3A, H3-3B, H3-7, H3C10, H3C11, H3C12, H3C13, H3C2, H3C3, H3C4, H3C6, H3C7, H3C8, H4C11, H4C12, H4C13, H4C14, H4C15, H4C2, H4C3, H4C4, H4C5, H4C6, H4C7, H4C8, H4C9, HACE1, HAUS1, HCLS1, HDAC2, HDAC3, HFE, HIPK2, HIPK3, HIPK4, HJURP, HMG20A, HMG20B, HMGA1, HMGB1, HMGB2, HMGB3, HMMR, HRAS, HUNK, IBSP, IFT25, IGF1R, IKBKB, ILK, ING1, ING2, ING3, ING4, ING5, INSC, INSR, INVS, IPO4, IPO5, IRAK4, ITGB3BP, JAG1, JAG2, JAK2, JUN, KAT5, KATNB1, KDM2A, KDM2B, KDM6A, KIAA1614, KIF11, KIF12, KIF13A, KIF13B, KIF15, KIF16B, KIF17, KIF18A, KIF18B, KIF19, KIF1A, KIF1B, KIF1C, KIF20B, KIF21A, KIF21B, KIF22, KIF25, KIF26A, KIF26B, KIF27, KIF2A, KIF2B, KIF2C, KIF3B, KIF3C, KIF4A, KIF4B, KIF5A, KIF5C, KIF6, KIF7, KIFC1, KIFC2, KIN, KLF4, KLF6, KMT2A, KMT2B, KMT2C, KMT2D, KMT2E, KMT5A, KNL1, KNTC1, KPNA2, KPNB1, KRT4, KY, LCK, LEO1, LGR5, LIG1, LIMD1, LIMK1, LIMK2, LMNB1, LMNB2, LONRF2, LRGUK, LRIG1, LRR1, LRRC23, LRRC43, LRRC46, LRRC49, LRRC56, LRRC57, LRRC59, LRRC61, LRRC9, LRRCC1, LRRIQ1, LRRIQ3, LRRK1, LRWD1, LSM7, LYN, LZTS2, MAD1L1, MAD2L1, MAD2L1BP, MAK, MAP2K2, MAP2K3, MAP2K4, MAP2K5, MAP2K7, MAP3K1, MAP3K11, MAP3K13, MAP3K14, MAP3K19, MAP3K2, MAP3K3, MAP3K4, MAP3K6, MAP3K8, MAP4K5, MAPK1, MAPK12, MAPK14, MAPK15, MAPK3, MAPK4, MAPK7, MARK1, MARK3, MARK4, MAST2, MATK, MAU2, MCM10, MCM2, MCM3, MCM4, MCM5, MCM6, MCM7, MDM2, MELK, MIS12, MKNK2, MOB1A, MOB1B, MOK, MOS, MPHOSPH8, MTOR, MTUS2, MUCL3, MYBL2, MYCN, MYG1, MYH1, MYH3, MYH4, MYH6, MYH7, MYH7B, MYH8, MYL12A, MYL2, MYLK, MYLK2, MYO10, MYO19, MYO1D, MYO1G, MYO3A, MYO3B, MYO5A, MYOD1, NAIP, NCAPD2, NCAPG, NCAPG2, NDC1, NDE1, NDEL1, NEDD9, NEIL3, NEK1, NEK2, NEK3, NEK4, NEK5, NEK6, NEK7, NEK8, NFKB2, NFYB, NIPBL, NKD1, NOTCH2, NOTCH2NLR, NOTCH3, NRBP1, NRK, NSD1, NSD2, NSD3, NSFL1C, NUAK2, NUCLEOLIN, NUDC, NUDCD3, NUMA1, NUMB, NUMBL, NUP107, NUP133, NUP153, NUP155, NUP160, NUP188, NUP210, NUP214, NUP35, NUP37, NUP42, NUP43, NUP50, NUP54, NUP62, NUP85, NUP88, NUP93, NUSAP1, OGT, OIP5, ORC1, ORC6, OXSR1, PAF1, PAFAH1B1, PAK1, PAK2, PAK3, PAK4, PAK5, PARD3, PARD3B, PARD6A, PARD6B, PARD6G, PARP1, PARP2, PARP3, PARP4, PASK, PATZ1, PBK, PCGF2, PCGF3, PCGF6, PCLAF, PCP2, PDE10A, PDE11A, PDE2A, PDE4A, PDE4B, PDE4D, PDE4DIP, PDE5A, PDE6A, PDE6B, PDE6C, PDE7A, PDE7B, PDE9A, PDPK1, PDS5A, PDS5B, PEBP1, PES1, PFDN4, PFDN6, PHF11, PHF6, PHF7, PHKG1, PHKG2, PIAS3, PIDD1, PIK3CA, PIK3CB, PIK3R4, PIM1, PIM2, PIMREG, PKMYT1, PKN1, PKN2, PKN3, PLK1, PLK2, PLK3, PLK4, PLK5, POGZ, POM121, POM121C, PPEF1, PPEF2, PPP1CB, PPP1R11, PPP1R12A, PPP1R7, PPP2CB, PPP2R1A, PPP2R1B, PPP2R3A, PPP2R5A, PPP2R5B, PPP2R5C, PPP2R5D, PPP2R5E, PPP3CA, PPP3CB, PPP3CC, PPP4C, PPP5C, PPP6R1, PPP6R2, PPP6R3, PRDM10, PRKAA2, PRKACA, PRKACG, PRKAR1A, PRKAR1B, PRKAR2A, PRKAR2B, PRKCA, PRKCE, PRKCI, PRKCZ, PRKD1, PRKD2, PRKD3, PRKG1, PRKX, PRMT5, PRP4K, PSKH1, PSKH2, PSMA1, PSMA2, PSMA4, PSMA5, PSMA6, PSMA7, PSMA8, PSMB1, PSMB10, PSMB11, PSMB2, PSMB3, PSMB4, PSMB5, PSMB6, PSMB7, PSMB8, PSMB9, PSMC1, PSMC4, PSMC5, PSMC6, PSMD1, PSMD10, PSMD11, PSMD12, PSMD13, PSMD14, PSMD4, PSMD5, PSMD6, PSMD7, PSMD8, PSMD9, PSME1, PSME2, PSME3, PSME4, PSMF1, PTEN, PTK6, PTPDC1, PTTG1, RAB11A, RAB11FIP3, RAB11FIP5, RAD21, RAD21L1, RAD51, RAD51AP1, RAD54L, RAE1, RAI1, RAI14, RALA, RALB, RAN, RANBP2, RANBP6, RANGAP1, RASD1, RASD2, RAVER1, RBBP4, RBBP7, RBBP8, RBL1, REC8, RECQL4, REM1, RFC1, RFC4, RGS14, RHBDL3, RHOA, RHOB, RING1, RIPK1, RIPK3, RNASEH2A, RNASEL, RND1, RNF2, RNF4, ROCK1, ROCK2, RP1, RPS27A, RPS6KA1, RPS6KA3, RPS6KB1, RPS6KB2, RRM2, RSKR, RTF1, SAE1, SARNP, SBK1, SCRIB, SEC13, SEH1L, SEM1, SEPTIN12, SEPTIN3, SETD1A, SETD1B, SETD7, SETDB1, SETDB2, SETMAR, SGO2, SH3GL1, SHCBP1, SIK1, SIN3A, SIRT1, SIRT2, SIRT3, SIRT4, SIRT6, SIRT7, SKA2, SMARCA4, SMARCAD1, SMC1A, SMC1B, SMC2, SMC3, SMC4, SMC5, SMC6, SMG1, SMYD1, SMYD2, SMYD3, SMYD4, SMYD5, SNAPC2, SNRPA1, SNRPG, SNUPN, SP1, SP8, SPAG5, SPAST, SPC24, SPC25, SPDL1, SPOP, SRC, SREBF1, SREBF2, SRPK1, SRSF1, SRSF2, SRSF4, SRSF5, SRSF6, SRSF8, SS18L1, SSH1, SSH2, SSH3, STAG1, STAG2, STARD9, STIL, STK10, STK11, STK17A, STK24, STK25, STK26, STK32B, STK32C, STK33, STK38, STK38L, STK40, STMN1, STYX, STYXL1, STYXL2, SUMO1, SUMO2, SUMO3, SUN2, SUV39H1, SUV39H2, SYVN1, TACC2, TACC3, TAF3, TAOK1, TAOK2, TAOK3, TBCD, TCF20, TDRD7, TEC, TEKT2, TERF1, TFAM, TIMELESS, TIPIN, TK1, TLK2, TNIK, TNK2, TNKS, TNKS2, TNS1, TNS2, TNS3, TONSL, TOP2B, TOP3B, TP73, TPR, TPTE, TPTE2, TRIB1, TRIB2, TRIB3, TRIO, TROAP, TRUB2, TSSK1B, TSSK3, TSSK4, TSSK6, TTC28, TTC31, TTN, TUBB3, TUBB4B, TUBGCP2, TUBGCP3, TUBGCP4, TUBGCP5, TYMS, UBA1, UBA2, UBA52, UBD, UBE2A, UBE2B, UBE2C, UBE2D1, UBE2D2, UBE2E1, UBE2J1, UBE2K, UBE2N, UBE2S, UBE2U, UBTF, UBXN11, UBXN2A, UBXN2B, UHMK1, ULK1, ULK3, USP10, USP16, USP44, USP45, VRK1, VTI1B, WAPL, WDR1, WDR46, WEE1, WNK3, WRN, WT1, WTIP, XIAP, YEATS4, YY1, ZMYND15, ZNF143, ZNF354A, ZNF367, ZW10, ZWILCH, ZWINT

Column: 13577_2022_675_MOESM3_ESM.xlsx-Sheet_1-Unnamed_1
Caption: Supplementary file3 (XLSX 27 KB)
Genes (360): ACADM, ACCS, ACSL3, ADGRV1, ADRA1D, AFG2A, AGK, AHNAK, AIFM1, AK6, ALPG, ALPI, ALPP, ANLN, ANXA2, ARF3, ARF4, ARL1, ATAD3A, ATAD3B, ATAD3C, ATP1A1, ATP2A2, ATP5F1A, ATP5F1B, ATP5F1C, ATP5MK, BAG2, BAG3, BAG5, BANF1, BASP1, BCLAF1, BIRC5, BRD1, BRD4, BRIX1, BSG, BTBD2, C1QBP, CALU, CBLN4, CCT2, CCT3, CCT4, CCT6A, CCT7, CCT8, CDC25A, CDC42EP1, CDC42SE2, CEP131, CHERP, CIC, CLPB, CLTC, CLTCL1, CMYA5, CNTNAP4, CORO1C, COX5A, CPS1, CRYBG3, CTDP1, CTNNB1, CUL1, CYC1, DBN1, DDX1, DDX17, DDX18, DDX21, DDX24, DDX46, DDX50, DDX54, DHX15, DHX30, DHX37, DHX9, DLG5, DNAJA2, DNAJC10, DNAJC13, DNM1, DPM1, DSP, EGLN3, EIF4A1, ELAVL1, ENG, ENTR1, EPPK1, ERBIN, ERH, EZR, FAM228B, FAR1, FASN, FBL, FBLL1, FBXO3, FIP1L1, FLII, FLNA, FMR1, FXR1, G3BP1, G3BP2, GAD1, GAPDHS, GBF1, GEMIN4, GRPEL1, GTF3C3, GTPBP4, H1-4, H2AC11, H2AC21, H2AC4, HACD3, HACL2, HAGH, HAUS6, HAX1, HBP1, HEATR5A, HECTD1, HLA-C, HNRNPA2B1, HNRNPCL4, HNRNPF, HNRNPH2, HNRNPK, HNRNPM, HNRNPR, HNRNPUL1, HRNR, HSD17B10, HSP90B1, HSPA4L, HSPB1, HSPB8, HYOU1, IMPDH2, KIAA1586, LANCL1, LIMA1, LMBR1L, MAEA, MAN2B1, MAPKAP1, MATR3, MFHAS1, MIA3, MRPL41, MSH6, MSRB3, MTCL2, MYH14, MYL6, MYO1C, MYO1E, MYO1F, MYOM2, NANOS3, NAP1L1, NAT10, NDUFA5, NDUFA9, NDUFS3, NFKB1, NINL, NLRP5, NMRAL1, NOLC1, NOP2, NOP56, NOP58, NPIPB15, NUBP2, NUFIP2, NUPR1, OBI1, OGDH, OR9G1, OTOA, P4HB, PABPC1, PABPC1L, PABPC3, PABPC4, PABPC5, PCBP1, PCMTD1, PFKL, PFKM, PHB1, PIH1D1, PLEC, PLEKHA4, PLEKHG3, PLEKHO2, PLOD3, PNPLA5, POLDIP2, POTEJ, PPIA, QPCTL, RAB12, RALGAPA2, RBM14, RBM28, RBMX, RC3H2, RCN3, RIC8A, RIF1, RNF213, ROGDI, RPA1, RPAP3, RPL10A, RPL10L, RPL11, RPL12, RPL13, RPL13A, RPL14, RPL15, RPL17, RPL18, RPL18A, RPL19, RPL21, RPL22, RPL23A, RPL26, RPL26L1, RPL27, RPL27A, RPL29, RPL3, RPL31, RPL32, RPL34, RPL35, RPL36, RPL37, RPL3L, RPL4, RPL5, RPL6, RPL7, RPL7A, RPL8, RPL9, RPLP0, RPLP1, RPLP2, RPS10, RPS11, RPS12, RPS13, RPS14, RPS15, RPS17, RPS18, RPS19, RPS2, RPS20, RPS23, RPS24, RPS29, RPS3, RPS4Y1, RPS4Y2, RPS5, RPS6, RPS7, RPS8, RPS9, RRP12, RSL1D1, RUVBL1, RUVBL2, S100A8, SART3, SCO1, SDHA, SEC16A, SEC22B, SEL1L, SERBP1, SETX, SF3B1, SF3B4, SKP1, SLC25A1, SLC25A11, SLC25A13, SLC25A22, SLC25A6, SLC3A2, SLC7A5, SNX2, SQSTM1, SRRM1, SRSF3, SRSF7, SSBP1, SSR4, SUGP2, SURF4, SURF6, SUZ12, SYNCRIP, TAF1, TBC1D2B, TCF23, TCP1, TECR, TEX10, TIMM21, TMCO1, TMOD3, TNNC2, TOR1A, TPBG, TPM2, TPM3, TPM4, TRIM28, TRRAP, TSPAN10, TUFM, UNC80, UPF1, USP35, USP39, UTP14C, UTP4, UTS2, WDR18, WDR62, XIRP1, XPNPEP3, XRCC5, XRCC6, XRN2, YBX1, YBX3, ZBP1, ZFP30, ZNF148, ZNF408, ZNF415, ZNF438, ZNF782, ZZEF1

Column: 13577_2022_675_MOESM3_ESM.xlsx-Sheet_1-Unnamed_2
Caption: Supplementary file3 (XLSX 27 KB)
Genes (224): AARS1, ABR, ACTC1, ACTL8, AJUBA, AMOT, ANKRD17, ANKZF1, APP, AURKA, AURKB, AURKC, BARD1, BCL2L11, BRCA2, BUB1B, CALM1, CBX3, CBX5, CCDC8, CDC14B, CDC20, CDC27, CDC37, CDC5L, CDC73, CDCA8, CDK5RAP2, CDKN2A, CENPA, CEP152, CEP170, CEP192, CHMP4C, CIB1, CIT, CLINT1, CNTRL, CUL3, CUL7, CYLD, DCTN1, DCUN1D1, DDB1, DDX5, DES, DOCK7, DTL, DUSP19, DUSP6, ECT2, EIF4EBP3, EIF4ENIF1, ENDOG, EP300, EVI5, FBXL2, FBXW7, FKBP5, FLOT1, FTH1, FTSJ3, FZR1, GFAP, GIGYF2, H2AC18, H2AC20, H2AZ1, H2BC1, H2BC21, H2BC8, H3-4, H3-5, H3C1, H3C14, H3C15, H4C1, HASPIN, HDAC5, HERC2, HNRNPA1, HNRNPU, HSP90AA1, HSP90AB1, HSPA1A, HSPA5, HSPA9, HSPD1, INCENP, IRS4, ITK, KIF14, KIF20A, KIF23, KIF3A, KIF5B, KIFC3, KLHL13, KLHL21, KLHL9, KRAS, LARP1, LATS1, LATS2, LMNA, LNX1, LRPPRC, LRRK2, LYAR, MAP9, MAPK6, MAPRE1, MAPRE2, MAPRE3, MARK2, MDC1, MICU1, MKI67, MOGS, MRPS27, MTMR1, MYBBP1A, MYC, MYH10, MYH11, MYH9, MYL12B, MYL9, MYO1A, MYO1B, MYO1H, NCAPH, NDC80, NIM1K, NOC2L, NPM1, NRAS, NSL1, NSUN2, NUF2, NUP205, OFD1, PHKB, PKM, PLEKHA5, PPFIA1, PPM1B, PPP1CA, PPP1CC, PPP1R13L, PPP2CA, PPP6C, PRC1, PRKDC, PRKN, PRPF3, PRRC2C, PSMA3, PSMC2, PSMC3, PSMD2, PSMD3, PTPA, PUM1, RAB27B, RACGAP1, RACK1, RAD52, RAF1, RASA1, RASSF1, RB1, RBM12B, RCC2, RIPK4, RPA2, RPL10, RPS16, RPS25, RPS27, RPS3A, RPS4X, SEPTIN1, SETD2, SGO1, SHARPIN, SIRT5, SKA1, SKA3, SKP2, SMARCC1, SNAPC4, SNW1, STIP1, STK3, STK4, SUGT1, TACC1, TBC1D4, TBL3, TCEAL4, TFG, TGFBR1, TLK1, TOP2A, TP53, TPX2, TRAP1, TRIP13, TTK, TUBA1A, TUBA1C, TUBB, UBASH3B, UBB, UBC, UBE2I, UBR4, UBR5, USP14, VCP, VIM, XPO1, ZC3HAV1
